Source: Rummagene, which extracts columns of genes from supplementary tables. Genes are given as human symbols even where the study used another organism, and not in the table's order.

Genes (13): ARL9 CLEC14A CYP2W1 DTX4 EGFL6 GSTM2 MC5R PRKCB QTGAL STK31 SYNGR1 TCAF1 USP44
Column: 41598_2024_Article_66488.nxml-Table_2-Gene

Genes (6): FCGBP MAGI2 NCS1 OR6K2 TRIP13 WWOX
Column: 41598_2024_Article_66488.nxml-Table_3-Gene

Genes (504): ABCB1 ACE ACOX2 ACSBG1 ACSS3 ADAMTS12 ADAMTS9 ADAP2 ADCY1 ADCY4 ADHFE1 AGRN AHRR AKR1B1 ALDH1L1 ALOX12 ALOX15 ALOX5 ALX4 AMOTL2 ANKRD29 AOPEP AOX1 ARHGAP40 ARHGAP44 ARL10 ARL3 ARL9 ARX AS3MT ASIC2 ASPG ASPNAT ATOH1 B4GALNT3 BARHL1 BARHL2 BHMT BICC1 BMP7 C1QTNF12 C2CD4B CA3 CACHD1 CACNA1F CACNG7 CAMTA1 CARTPT CAVIN1 CCDC102A CCDC181 CCDC8 CCK CCNJL CD38 CD9 CDIP1 CDO1 CDX4 CDYL CFAP161 CFAP74 CFAP90 CFTR CHST11 CHST6 CHST7 CIT CLASP2 CLCN1 CLEC14A CLEC2L CLIP3 CLIP4 CLMB CLYBL CNN3 COL3A1 COL6A1 COL7A1 CPLX1 CPNE4 CPQ CRACDL CRACR2B CREB3L1 CRHR2 CRIP3 CRISPLD2 CRYGD CRYM CTNND2 CUL1 CUX2 CX3CL1 CXCL1 CYBA CYP1B1 CYP26C1 CYP27A1 CYP27C1 CYP2W1 DAB1 DAB2IP DAW1 DCHS1 DDIT4L DES DHRS4L2 DLEU7 DLX3 DMRTA2 DNAH10 DNAJC6 DNASE2 DOCK2 DPYS DRC1 DTX4 DUOX2 E2F8 EBF1 EBF3 EEF1A2 EFEMP2 EGFLAM EIF5A2 ELK3 EN2 EOGT EPB41L3 EPHA10 EPO ESRRG ETNK2 EVX2 EXT1 FAIM2 FAM110B FAM162B FAM184B FAM53A FAM81A FAM89A FAXDC2 FBLN5 FBN1 FBN2 FBXL7 FBXO17 FBXO30 FCRLB FERD3L FEV FEZF2 FGD4 FJX1 FLRT2 FOXD3 FOXG1 FOXI2 FRMD6 GAL3ST3 GAREM2 GATA6 GCM2 GDAP1L1 GDF7 GFRA3 GIPC2 GJA1 GJA3 GLDC GLI3 GMDS GPR149 GPR150 GPR25 GPR50 GPR62 GPRC5B GPRIN2 GPX3 GPX7 GRAMD2A GRM6 GSC GSTP1 GSX2 H1-1 H3C12 H4C4 HAAO HAPLN3 HDAC4 HERC5 HES5 HFE HIF3A HLA-A HLA-G HLF HMSD HOXA7 HOXC11 HOXD3 HPCAL4 HS3ST1 HS3ST2 HS3ST4 HSPA4L IFNGR2 IGFBP4 IGFBP7 IL17D IL17RD INA INSM1 INTS6L IRX1 IRX5 ITGA11 ITPKB ITPRIP JSRP1 KANK4 KCNAB3 KCNE3 KCNK9 KCNS1 KCNS3 KIF5C KLF12 KLF16 KLHDC8A KLHL34 KLK13 KRT222 KRT3 LAYN LBX1 LDAH LDB1 LDLRAD2 LGALS1 LHX1 LHX2 LHX4 LHX9 LIMD1 LIPE LMX1A LOXL2 LRCH2 LRFN5 LRRC34 LRRFIP1 LRRN4 LTC4S LVRN MACROD1 MAML2 MANEA MAOB MAP1B MAST1 MC5R MCF2 MDFI MDGA2 MEGF6 MEIS1 MGARP MKX MN1 MOB3B MSI1 MSX1 MT1A MTMR7 MYO15A NAALAD2 NBEA NBEAL2 NDNF NFAM1 NHS NKX2-2 NKX2-6 NKX3-2 NKX6-1 NKX6-2 NOL4 NOTUM NPHS2 NPY NR0B1 NR2E1 NRG1 NRIP2 NRN1 NT5C1A NTNG2 NUAK1 NXN NXPH1 NXPH2 OLIG3 ONECUT1 ONECUT2 OTX2 OXGR1 OXT PACSIN3 PAH PAQR8 PAQR9 PAX1 PAX5 PCBP1 PCSK5 PCSK9 PDGFRA PDGFRB PDXK PDZD4 PEAK3 PFKP PGLYRP2 PHACTR1 PHOX2A PHOX2B PLCL2 PLEKHA6 PLEKHH2 PLEKHH3 PLEKHO1 PODN PON3 PPARGC1A PPM1H PPP1R14A PPP1R16B PPP2R3A PRDM11 PRDM14 PRDM8 PRICKLE2 PRIMA1 PRSS27 PRSS3 PTCH2 PTGER4 PTPRG PTPRN PXDN QSER1 QTGAL RAB11FIP4 RAB33A RAD51AP2 RAI1 RARG RARRES2 RASA3 RASGEF1A RASSF10 RBPMS2 RFX4 RGS20 RGS22 RHCG RHOQ RIMS3 RIN3 RINL RIPOR2 RND2 RNF152 RP1 RPS6KA2 RPS6KA3 RTN4RL1 RUSC2 SALL2 SBF2 SCGB3A1 SCRT2 SCUBE3 SEC14L5 SEMA5A SEMA5B SEMA6C SERP2 SERPINB1 SERPINB9 SFRP2 SGIP1 SGMS1 SH3PXD2A SH3PXD2B SHANK2 SHF SHH SHISA3 SIM1 SIPA1L1 SIX2 SIX3 SKI SKIDA1 SKOR1 SLC16A2 SLC16A5 SLC2A2 SLC34A2 SLC35D3 SLC35F3 SLC4A11 SLC6A17 SLC6A3 SLC7A10 SLC7A14 SLC7A4 SLCO4C1 SLIT1 SLITRK3 SLITRK4 SND1 SNED1 SOBP SOSTDC1 SPARC SPATA6 SPATS1 SPEG SPMIP5 SPRY2 SRCIN1 SSTR1 SSTR4 ST6GALNAC5 ST8SIA3 STIM1 SYT7 TACC1 TAFA2 TAMALIN TASOR2 TBC1D1 TBC1D16 TBR1 TBX15 TBX2 TCAF1 TEAD3 TET1 TF TFAP2B TFAP2C TGM7 THBS4 TIAM1 TIPE3 TLX1 TLX2 TLX3 TMEM106A TMEM196 TMLHE TNFRSF10C TOX TRABD2A TRIM71 TRIP6 TRPM4 TSHZ2 TTBK1 TTC28 TULP1 TXNRD1 UCP1 UST VAX1 VAX2 VILL VIPR2 VSX1 VWC2 VXN WDR86 WFDC2 WIPF1 WNT3 YBEY ZFP42 ZFP64 ZFTA ZIC3 ZIC5 ZMIZ1 ZNF154 ZNF496 ZNF808
Column: 41598_2024_66488_MOESM2_ESM.xlsx-Supplementary_Table_S1-Unnamed_3

Genes (573): AACS ABCA3 ABI3BP ACER3 ACKR1 ADAMTS10 ADAMTS12 ADAMTS17 ADAMTS7 ADARB2 ADGRE3 AGO1 AGPAT3 AGPAT4 AHRR AIRE AKR1B1 AKR7A3 ALK ALX3 ALX4 AMH ANAPC7 ANKRD11 ANO8 ANXA8L1 AOPEP APLF APOBR ARHGAP10 ARHGAP12 ARHGEF10 ARHGEF12 ARHGEF16 ARHGEF19 ARHGEF28 ASB12 ASIP ATAD1 ATAD3C ATP9B B3GNT3 BAIAP3 BCORL1 BICDL2 BNC1 BNIP3 BOC BPIFC BRSK2 BTBD19 C1QTNF4 C20orf202 CACNA1E CACNA2D3 CACNG1 CACNG3 CALHM3 CALML3 CAPN1 CAPZB CCDC154 CCDC57 CCDC8 CD164L2 CD1D CD300E CD48 CD84 CDC42EP4 CDH13 CDH4 CDKL5 CEL CEMIP CEP72 CHADL CHD9 CHMP2B CHRNB2 CHSY1 CILP2 CIPC CLBA1 CLCN4 CLDN11 CLEC16A CLEC2L CLIP3 CNGA4 CNKSR3 COBL COG7 COL20A1 COMP COX6A2 CPNE4 CPNE9 CPXM2 CR1L CRACDL CRISPLD2 CRYL1 CSMD1 CT45A1 CTNND2 CTSZ CXXC5 CYP26B1 CYP7B1 CYTH4 CYYR1 DAAM2 DCBLD2 DEAF1 DEFB116 DEFB118 DES DGKI DIP2C DIRAS3 DIS3L2 DMRTA2 DNAH10 DNAH2 DOT1L DRC2 DTD2 DYNAP DYNC2I1 EDIL3 EFCAB8 EFEMP2 EFHD2 EHD2 EHMT1 EMILIN1 EPHB1 ERC2 ERI3 ERN2 ESPN ESRRB ETV6 EXD3 FAABTP FAM124A FAM162B FAM170B FAM193A FAM194C FAM53B FAM78B FAM90A20 FANK1 FAT1 FCER1A FCGBP FCRL2 FCRL3 FDFT1 FGD4 FGF11 FGF14 FGF6 FOXC2 FOXF2 FOXK2 GABRB1 GAL3ST3 GALNT10 GALNT15 GALNT2 GALNT9 GATAD1 GDF6 GEMIN4 GFPT2 GGA2 GLI2 GLIS1 GPSM1 GPX2 GRAMD1B GRAMD4 GRID2IP GRIK3 GRM6 GRN H2AC16 H6PD HAPLN4 HCLS1 HDAC4 HDHD2 HECA HECW1 HERC2 HEYL HFE HHIPL1 HLA-A HLA-DOA HLA-DQA2 HLA-DRA HLA-E HLX HMCN1 HORMAD2 HOXB4 HOXB9 HOXC12 HTR5A IFFO2 IFI16 IFT140 IGF1R IGFBP2 IGFBP5 IL34 IL6 INPP5A INTS1 IPPK IQCF2 ITK ITPRIP JARID2 JAZF1 JCAD JSRP1 KCNB2 KCNQ1 KCNQ3 KCNS2 KCTD8 KDM4B KIAA1210 KIAA1614 KIAA1671 KIF1A KIF26B KLF4 KLHL29 KLHL32 KLHL33 KLHL38 KRI1 KRT15 LAMA5 LCE1A LCE2D LDLRAD3 LEFTY2 LELP1 LGALS7B LHX1 LHX2 LMF1 LMO4 LMX1A LPA LPAR3 LPCAT1 LRCH3 LRMDA LRP3 LRRN1 LSM7 LZTS2 MAB21L4 MACIR MAGI2 MAP3K6 MAPK11 MAS1 MAST1 MEF2D MICALL2 MICB MIDN MIER2 MMP20 MMP28 MORN1 MRC2 MRTFA MRTFB MUC5B MUC6 MUCL3 MXRA5 MYO16 MYO18B MYO1D MYT1L NACAD NCAPD2 NDST3 NDUFA11 NECAB1 NEURL3 NGF NISCH NKAIN3 NKPD1 NLRP13 NLRP2 NOL10 NOTCH4 NPBWR1 NRBF2 NRG1 NTMT2 NXN OLFML2A OPA3 OPCML OR10A3 OR10A4 OR10A5 OR10C1 OR10G4 OR10J5 OR10K2 OR10T2 OR10Z1 OR11A1 OR12D2 OR12D3 OR14J1 OR2M5 OR2T11 OR2T12 OR2W1 OR2Y1 OR4A15 OR4D5 OR5A1 OR5AS1 OR5AU1 OR5H15 OR5T1 OR6K2 OR6K3 OR6K6 OR6M1 OR6N1 OR6P1 OR7D2 OR7D4 OR7E24 OR8D1 OR8K1 PAPLN PAQR7 PCSK9 PDE4DIP PDXK PDZRN3 PFN4 PGLYRP4 PHETA1 PHOX2A PI15 PINK1 PITX1 PLA2G4E PLD4 PLD5 PLEKHA6 PLEKHM3 PLEKHO1 PLXNA2 PLXNC1 POLR3E POPDC2 PPARGC1A PPFIA3 PPIL1 PPP1R16A PRAG1 PRAM1 PRDM14 PRKCQ PROKR1 PROKR2 PROS1 PRPS1L1 PRR15 PRSS27 PRSS8 PSTPIP2 PTCHD3 PTGER2 PTGR3 PTPRN PTPRZ1 QSOX2 R3HCC1L RAB30 RAD51AP2 RAD51B RAI1 RALGAPA2 RASA3 RASAL3 RAX2 RBBP8NL RBFOX3 REM1 RFTN2 RFX1 RGS6 RHBDL1 RILPL1 RILPL2 RIMBP2 RIN1 RIPK3 RMDN2 RNF220 ROR2 RPH3AL RPL10L RRN3 RSF1 RSPO2 RUBCNL RXRA SACK1C SACK1F SAMD9 SBF2 SDCCAG8 SDK2 SDR42E1 SEC14L5 SEMA6C SFRP2 SH2B2 SH3BP4 SH3PXD2A SHANK2 SHANK3 SHB SIGLEC1 SLAIN2 SLC12A7 SLC16A5 SLC17A9 SLC22A24 SLC22A4 SLC25A12 SLC25A2 SLC25A47 SLC34A2 SLC45A4 SLC5A7 SLC7A1 SLX4 SNX32 SOX1 SOX15 SPATA19 SPATS2 SPDYE5 SPEG SPIB SPIDR SPINT3 SPINT4 SPMIP3 SPRED2 SPSB1 SPTA1 SPTBN5 SRC SRPRB SSX7 ST18 STIM1 SYDE1 SYT11 SYT8 SYTL1 TACR2 TBCD TBX2 TCAF1 TCF7L1 TELO2 TENM2 THBS2 THSD4 THSD7B TINAGL1 TLX2 TMEM132C TMEM132D TMEM179 TMEM201 TMPRSS11D TMPRSS12 TNFAIP3 TNP1 TNRC18 TNS1 TNXB TOLLIP TP53AIP1 TRAK1 TRERF1 TRIM22 TRIM38 TRIM43B TRIM6 TRIP13 TRPM8 TSBP1 TSC22D4 TSNARE1 TSPAN10 TTC7A TTLL10 TTYH2 TUBA3C UBL4A UBR3 ULBP1 USH2A USP2 USP31 USP36 USP49 UVSSA VAC14 VIPR2 VOPP1 VWA7 VXN WDR91 WFDC2 WFDC5 WNK4 WNT10A WNT3 WWOX XKR4 YBEY YKT6 ZBTB47 ZC3H3 ZDHHC8 ZFP64 ZHX2 ZIM3 ZMIZ1 ZNF154 ZNF232 ZNF267 ZNF285 ZNF366 ZNF420 ZNF467 ZNF487 ZNF598 ZNF696 ZNF716 ZNF735 ZNF775 ZNF853 ZNRF3
Column: 41598_2024_66488_MOESM2_ESM.xlsx-Supplementary_Table_S2-Unnamed_3

Paper: PMC11297152
